Paper: PMC12511170
Source: Rummagene, which extracts columns of genes from supplementary tables. Genes are given as human symbols even where the study used another organism, and not in the table's order.

Column: 12308_2025_659_MOESM1_ESM.pdf-7-ABL1
Genes (46): ANKRD26, ASXL1, ASXL2, BCOR, BCORL1, BRAF, CALR, CBL, CEBPA, CSF3R, CSNK1A1, DDX41, DNMT3A, ETNK1, ETV6, EZH2, FLT3, GATA1, GATA2, IDH1, IDH2, JAK2, KIT, KRAS, MPL, NF1, NFE2, NOTCH1, NPM1, NRAS, PHF6, PIGA, PPM1D, PTPN11, RAD21, RUNX1, SETBP1, SF3B1, SRSF2, STAG2, TET2, TP53, U2AF1, UBA1, WT1, ZRSR2
